Paper: PMC11587442
Source: Rummagene, which extracts columns of genes from supplementary tables. Genes are given as human symbols even where the study used another organism, and not in the table's order.

Column: proteomes-12-00032.nxml-Table_1-Upstream_Regulator_Analysis
Genes (30): ARID1A BTG2 CEBPA CEBPB DLX1 ECSIT EGR1 EHF ELF4 EP300 ETV3 EZH2 FOS FOXA1 FOXL2 HIF1A HIVEP1 JUNB KMT2D MED1 NANOG NFE2L2 NFKBIZ NONO PPRC1 RELA SPI1 STAT3 TP63 WT1

Column: proteomes-12-00032.nxml-Table_1-Unnamed_3
Genes (19): ECSIT EHF FOS FOXL2 HIVEP1 KMT2D MAZ NFKBIZ NONO PITX1 PPRC1 RELA SP4 TP63 XBP1 ZHX2 ZIC5 ZNF24 ZNF366
